Paper: PMC10559678
Gene lists read by software from the paper's tables and supplementary files (Rummagene). Names were converted to human gene symbols, whatever the organism studied; row order is not kept.

Column: mmc4.xlsx-Table_S3-Table_S3_DEGs_between_two_distinct_ferroptosis_related_patterns
Caption: Multimedia component 4
Genes (596): ABCA10, ABCA6, ABCA9, ABCC9, ABHD17A, ACTL10, ADAM30, ADAMTS14, ADAMTS2, ADRA2B, AGAP9, AGO3, AGR2, AKR1C2, AKT1S1, ALDH1L1, ALDH6A1, ALMS1, ANGPTL7, ANKFN1, ANKRD24, ANKRD36, ANKRD36B, ANXA3, AOC2, AP1S3, AP3S2, APLN, APOC1, ARID5B, ARL11, ARL13A, ARL17A, ARMC12, ASPA, ATF6B, ATP2B2, ATP6V0A4, AURKA, B4GALNT1, BCL11A, BIRC5, BMI1, BOC, BRAF, BRICD5, BUB1, C10orf95, C11orf86, C11orf87, C12orf57, C16orf54, C1QTNF1, C2orf66, C3AR1, C8orf44-SGK3, CACNA2D1, CARF, CCDC134, CCDC183, CCDC57, CCDC66, CCL21, CCNB2, CCND1, CD2, CD24, CD302, CD34, CD69, CD74, CD84, CD86, CD99, CDC26, CDC45, CDCA7, CDH10, CDH20, CDH6, CDK1, CDK5R2, CDKL5, CDKN2A, CDRT4, CENPM, CERCAM, CFAP157, CFP, CHRNE, CHURC1-FNTB, CIMIP2A, CIT, CLCF1, CLDN24, CLDN7, CLEC18A, CLEC2B, CLIC5, CLSPN, CLSTN3, CMC4, CNR1, CNTFR, CNTN3, COCH, COL15A1, COL21A1, CPNE5, CRHR2, CTHRC1, CTRB2, CTSA, CTTNBP2, CTXN1, CYP3A4, DAAM2, DACT2, DAND5, DCDC1, DDI2, DDTL, DEFB109B, DEPDC1, DET1, DGKK, DNAJB13, DNAJC7, DNASE1L2, DOK2, DOK5, DPF1, DPP10, DPY19L2, DQX1, DSPP, E2F7, EFHD2, EGF, EGFL7, EIF4EBP3, ELL2, ELN, ENTREP2, EPHA10, EPHX1, EPHX3, ERCC5, ERICH1, ESCO2, EVC, EVPL, F11R, F2R, F2RL3, FAM111B, FAM167A, FAM170B, FAM209A, FAP, FBLN2, FBN2, FBXL22, FBXW10B, FCGR2A, FCHO1, FGF23, FGL1, FIG4, FMN1, FMO4, FPR2, FSCN1, FTH1, FZD1, GAL3ST4, GALR3, GBGT1, GCM1, GDNF, GGH, GJA4, GJC1, GLRA1, GOLGA6L10, GOLGA8T, GON4L, GPR148, GPR176, GPR21, GPR27, GPR31, GPR55, GPR75, GPR84, GPX2, GPX3, GSTM2, GUCY1A2, H1-7, HAPLN4, HAS1, HBB, HBEGF, HCRTR2, HECW2, HES4, HHAT, HIGD1B, HIPK3, HJURP, HLA-DPA1, HLA-DQA1, HLA-DQB1, HLA-DRB1, HMGB3, HMGN2, HMMR, HOXA5, HOXA6, HOXA9, HOXC11, HOXC13, HP, HPCAL4, HPDL, HRNR, HS6ST2, HSD11B2, HSF4, HYPK, IFI30, IFNA13, IFT20, IGF2, IGFBP7, IGSF21, IL11, IL17B, IL1RN, IL2RB, IL33, IL5RA, IL6R, IL7R, INTS1, INTS3, IPCEF1, IQGAP3, IRX3, ITGA8, ITIH4, KCNA7, KCND3, KCNH1, KCNK7, KCNV2, KHDC1L, KHDC3L, KIAA0319, KIAA1210, KIF4A, KLC2, KLF2, KLHL11, KLHL4, KLK4, KMT2E, KRI1, KYNU, LAIR1, LAMB3, LASP1NB, LCP2, LDB1, LDLRAD3, LENG8, LGALS16, LGALS3BP, LGI3, LGR6, LILRA6, LIN28B, LRATD1, LRCH3, LRRC17, LRRC31, LRRC36, LRRC4C, LUC7L2, LURAP1, LYG2, MAGEC3, MAK, MAML2, MAN2C1, MAPK8IP3, MARCO, MCF2L, MDP1, MEIG1, MEX3D, MFSD2A, MICB, MKI67, MKRN3, MMP1, MMP12, MMP25, MMP3, MOGAT1, MPP4, MT1X, MTHFS, MTOR, MUC20, MYBPH, MYL5, MYLK2, MYORG, NAV3, NCAPG, NCOA2, NDP, NECTIN4, NEDD4L, NEK2, NES, NFKBID, NFKBIZ, NIPBL, NKAIN2, NKG7, NKX6-2, NMBR, NME2, NOTCH3, NPEPL1, NPW, NRSN2, NTMT1, NUDT17, NUMA1, NUSAP1, NUTM2G, OBSCN, OR10AD1, OR13C9, OR13D1, OR5V1, OR7D4, ORC1, ORM2, OSR1, PABPN1, PAK3, PALD1, PALM2AKAP2, PATJ, PBK, PCDH19, PCDHA3, PCDHB8, PCDHGA12, PCDHGA2, PCDHGA4, PCDHGB1, PCDHGB2, PCDHGB3, PCDHGB5, PCDHGB6, PCGF2, PCSK1, PCSK6, PDF, PDGFC, PDK4, PEAK3, PGCKA1, PHACTR1, PHF10, PHF3, PHKG1, PIK3R1, PINX1, PKDCC, PKHD1, PLAAT5, PLD4, PLEK, PLEKHA7, PLXNB1, PMAIP1, PNRC1, POF1B, POLE2, POLQ, POMZP3, POU3F3, POU3F4, POU4F2, PPIC, PPP1R14B, PPP1R14C, PRKAG2, PRR21, PRRC2A, PRRG3, PRRG4, PRSS23, PRSS37, PSMC1, PSPN, PTCHD1, PTGES, PTHLH, PTPRB, PTPRZ1, PTTG1, PYY, QRICH2, RAB3B, RBPJL, RFLNB, RFXANK, RGS9BP, RHOD, RHOF, RIOX1, RIPPLY2, RNASEK, RNF17, RNF217, RNF38, ROBO4, RP9, RPL10, RPL18A, RPL21, RPL3, RPL7, RPS18, RPS27, RRM2, RTKN2, S100A2, SACK1D, SCGB1D2, SCML4, SCNM1, SCNN1A, SDC3, SDCCAG8, SDK1, SELENOM, SEMA3C, SERINC4, SERPINA3, SERPINB4, SERPINE1, SETBP1, SF3B4, SFRP4, SH2D2A, SH2D5, SHCBP1, SHPRH, SIRPB1, SIX3, SKA1, SKA3, SLC13A2, SLC14A2, SLC1A2, SLC25A19, SLC25A28, SLC25A29, SLC30A3, SLC4A11, SLC4A8, SLC5A12, SLIT2, SNAPC5, SNX20, SP8, SPARC, SPARCL1, SPATA24, SPATA25, SPC24, SPDYE8, SPHKAP, SPINK9, SPINT4, SPO11, SPOCK2, SPP1, SREBF2, SRSF9, SSTR3, SSTR5, SSX3, ST6GAL1, STMN1, STMN3, STPG2, STRA8, STUB1, STX1A, SULT1B1, SULT2B1, SYNGR3, TADA2A, TBX4, TENM3, TEX22, TF, THEM5, THY1, TIE1, TIPARP, TK1, TM4SF1, TM4SF5, TMC5, TMEM132B, TMEM151A, TMEM158, TMEM190, TMEM215, TMEM255B, TMEM273, TMEM71, TMPRSS4, TNF, TNFAIP6, TNFSF11, TNFSF13, TNK2, TNNC1, TNS2, TOP1, TOP2A, TOP3B, TOX2, TPPP2, TRH, TRIM58, TRIM63, TRIM72, TROAP, TSACC, TSKS, TSTD2, TUBB3, TYRP1, U2AF2, UBE2QL1, UBE2T, UCHL1, UCP2, UFSP1, ULBP1, UNC13D, UPK3B, VRTN, VSIG1, VSIG4, VWA2, WBP1, WDR70, WNT16, WNT9B, XRRA1, ZBTB12, ZBTB16, ZC3H13, ZKSCAN1, ZNF107, ZNF141, ZNF154, ZNF354B, ZNF385B, ZNF414, ZNF429, ZNF589, ZNF608, ZNF70, ZNF721, ZNF728, ZNF774, ZNF836, ZNF880, ZNF91, ZP3, ZSCAN23

Column: mmc3.xlsx-Tabelle1-Gene
Caption: Multimedia component 3
Genes (42): ACSF2, ACSL3, ACSL4, ACVR1B, ALB, ANO6, ASNS, ATF4, ATG16L1, ATG5, ATM, ATP6V1G2, AURKA, BACH1, BMAL1, CDKN1A, CHMP6, DRD4, DRD5, DUOX2, EGFR, G6PD, GABPB1, GCH1, HMGB1, HNF4A, KLHL24, LONP1, MAP1LC3A, MAP3K5, MAPK8, MT3, MUC1, NOX3, NOX5, NRAS, PCK2, PML, RB1, SCP2, TFAP2C, TUBE1
